Paper: PMC7988712
Gene lists read by software from the paper's tables and supplementary files (Rummagene). Names were converted to human gene symbols, whatever the organism studied; row order is not kept.

Column: ol-21-05-12645.nxml--Unnamed_0
Caption: 96.7% (55). The immunohistochemistry features of GIS, GISTs and other tumors are described in **Table I**  Differential diagnosis of GIS by immunohistochemistryS-100VimentinNSEDesminCD34CD117(c-KIT)DOG-1CD56CD68GFAPSMAHMB-45LCAPCNA
Genes (8): CD34, CD68, ENO2, GFAP, NCAM1, PCNA, PMEL, SMN1
